Paper: PMC10240791
Gene lists read by software from the paper's tables and supplementary files (Rummagene). Names were converted to human gene symbols, whatever the organism studied; row order is not kept.

Column: 13073_2023_1197_MOESM2_ESM.xlsx-Supplementary_Table_2-Supplementary_table_2_Canonical_and_candidate_drivers_damaged_in_7_730_TCGA_samples
Caption: identification. Interactions between damaging alterations in cancer-specific drivers and TIME features were assessed in 3**2**  Additional file 2: Table S1. Cancer drivers used in the analysis. Table S2. Canonical and candidate drivers damaged in 7,730 TCGA samples. Table S3. Gene signatures used to compute TIME features. Table S4. Predicted TIME drivers using Lasso regularised ordinal regression. Table S5. True positive TIME drivers collected from the literature. Table S6. Frequency of TIME and non-TIME driver alterations per cancer type. Table S7. Proportion of oncogenes and tumour suppressors predictive of TIME levels. Table S8. Comparison of clonality between TIME and non-TIME drivers. Table S9. Literature support for TIME differences across HNSC subtypes. Table S10. Comparison of TIME levels between HNSC molecular subtypes. Table S11. TIME driver-TIME TF functional networks in HNSC subtypes. Table S12. Components of HNSC TIME drivers - TIME TFs functional networks. Table S13. Functional annotation of TIME TF gene targets in selected coherent subnetworks
Genes (1231): A2ML1, ABCA10, ABCA13, ABCB1, ABCB5, ABCC5, ABCC9, ABCD1, ABCF1, ABCF2, ABCG8, ABLIM2, ABTB3, ACE, ACSL6, ACSM4, ACTB, ACTG1, ACVR1B, ACVR2A, ADAM29, ADAM7, ADAMTS12, ADAMTS17, ADAMTS18, ADAMTS19, ADAMTS3, ADCY3, ADCY8, ADD3, ADGRB3, ADGRD1, ADGRG4, ADGRL2, ADGRL3, ADGRV1, ADNP, ADRA1A, ADRB3, AFMID, AGBL5, AGTR2, AHCTF1, AHCYL2, AHI1, AHNAK2, AJUBA, AKAP13, AKAP8, AKAP9, AKR1C2, AKT1, AKT2, AKT3, ALB, ALK, ALPK1, ALPK2, AMER1, AMY2B, ANGPT1, ANK2, ANK3, ANKLE2, ANKRD16, ANKRD17, ANKRD26, ANO4, APC, APMAP, APOB, ARAF, AREG, ARHGAP26, ARHGAP32, ARHGAP35, ARHGAP4, ARHGEF10, ARHGEF11, ARHGEF18, ARID1A, ARID1B, ARID2, ARID3B, ARID5B, ASAP2, ASB15, ASB9, ASCC2, ASCC3, ASH1L, ASXL1, ASXL2, ATAD2, ATM, ATP10A, ATP10B, ATP13A4, ATP2A2, ATP2C2, ATP4A, ATP5MJ, ATP6AP1, ATP6V0E1, ATP8B1, ATP8B2, ATR, ATRX, ATXN3L, AURKA, AXIN1, AXIN2, AZIN1, B2M, B3GLCT, B4GALT3, BAG4, BAP1, BCL11A, BCL6, BCL9, BCL9L, BCOR, BCORL1, BLCAP, BMP7, BPTF, BRAF, BRCA1, BRCA2, BRCC3, BRD4, BRD7, BRINP3, BRPF1, BRSK1, BUB1B, C2CD3, C2CD5, CACNA1B, CACNA1C, CACNA1H, CACNA2D3, CALCR, CALD1, CALR, CAMTA1, CANX, CAP2, CARD11, CARD6, CARNS1, CASP8, CBL, CBLC, CCDC102B, CCDC107, CCDC120, CCDC77, CCND1, CCND2, CCND3, CCNE1, CCNL1, CCNQ, CD163L1, CD1A, CD1B, CD83, CDC37L1, CDC42BPB, CDH1, CDH10, CDH11, CDH12, CDH19, CDH2, CDH8, CDH9, CDK12, CDK14, CDK6, CDKN1A, CDKN2A, CDKN2B, CDON, CDYL, CEP170, CEP19, CERS3, CFAP45, CFAP54, CFHR2, CHD1, CHD4, CHD5, CHD6, CHD7, CHD8, CHD9, CHL1, CHMP2B, CHPF2, CHRM5, CHRNB2, CIC, CLCN4, CLEC19A, CLIP1, CNDP2, CNOT1, CNOT3, CNOT9, CNTN1, CNTN4, CNTN6, CNTNAP1, CNTNAP2, COIL, COL11A1, COL12A1, COL1A2, COL21A1, COL22A1, COL25A1, COL28A1, COL4A1, COL4A2, COL5A1, COL6A3, COL7A1, COL9A2, CPEB1, CPQ, CRACD, CREB3L2, CREB3L4, CREBBP, CRP, CSDE1, CSMD3, CSNK2A1, CTCF, CTNNA3, CTNNB1, CTSS, CUBN, CUL1, CUL3, CUL4B, CUL7, CUL9, CWH43, CYLD, CYP2C9, CYP7B1, DBI, DCAF4L2, DCC, DCHS1, DCLK1, DCSTAMP, DDX25, DDX3X, DDX41, DDX5, DEFB115, DENND4B, DERL1, DGCR8, DGKE, DGKI, DHX35, DIAPH2, DICER1, DIP2C, DISP2, DISP3, DLEC1, DLG2, DLG3, DMD, DMXL1, DMXL2, DNAAF5, DNAH1, DNAH14, DNAH7, DNAH9, DNMT3B, DOCK2, DOCK8, DOK6, DPP6, DPYD, DRC9, DROSHA, DSC1, DSE, DSEL, DSP, DST, DUSP9, DUXA, ECT2, EDC4, EEF1D, EEF2, EGFR, EGR3, EIF1AX, EIF2AK1, EIF2AK4, EIF4A2, ELF3, ELF5, ELOC, EMG1, EML4, EML5, EN1, EN2, EP300, EP400, EPAS1, EPB41L3, EPC1, EPG5, EPHA1, EPHA2, EPHA3, EPHA4, EPHA5, EPHA7, EPHB4, EPHB6, EPRS1, EPS8L1, ERBB2, ERBB3, ERBB4, ERCC2, ERCC6, ERCC6L2, ERG, ESPL1, ESR1, ETV1, ETV3, ETV5, ETV6, EVPL, EXOC2, EXOC7, EXOC8, EYA4, EZH1, EZH2, F8, FAAH2, FAM133A, FAM135B, FAM167A, FAM50A, FAM78B, FAT1, FAT2, FAT3, FAT4, FBH1, FBLN2, FBN2, FBXO28, FBXO32, FBXW7, FCGR2B, FCGR3A, FCRL1, FCRL4, FDXR, FERD3L, FGF19, FGFR1, FGFR2, FGFR3, FGFR4, FHIT, FHOD1, FIZ1, FLCN, FLII, FLRT2, FLT4, FMN2, FMR1, FOLH1, FOXA1, FOXA2, FOXK1, FOXM1, FOXO3, FOXQ1, FOXR2, FREM2, FRMPD2, FRMPD4, FSIP1, FUBP1, FXR1, GAB3, GABRA1, GABRA6, GABRB2, GALNTL5, GATA3, GATA4, GATAD1, GDF5, GFRAL, GIGYF2, GINS1, GLI3, GLIPR2, GNA11, GNA12, GNA13, GNA14, GNAQ, GNAS, GPAT4, GPATCH4, GPATCH8, GPR174, GPR50, GRAMD1B, GRHL2, GRIK2, GRIN1, GRIN2A, GRM1, GRM3, GRM8, GSDMC, GSDME, GUCY1A2, H1-2, H2AC20, H3-3A, H3-5, HAX1, HCN1, HDAC9, HEATR1, HECW1, HEPACAM2, HERC2, HES1, HIVEP1, HLA-A, HLA-B, HM13, HMCN1, HNF1A, HNRNPA2B1, HNRNPL, HNRNPU, HORMAD1, HPD, HRAS, HSF1, HSPG2, HTR3C, HUWE1, HYCC2, HYDIN, IDH1, IDH2, IGF1R, IGF2BP3, IKBKB, IKZF2, IL13RA1, IL22, IL2RG, IL7R, ING1, INHBA, INO80, INPP4A, INPP5J, INPPL1, INTS4, INTS6L, IPO5, IQGAP1, IRAG2, IRF2, IRF2BP2, IRS2, ISOC2, ITCH, ITGA4, ITIH1, ITK, ITPKB, JAK1, JAK2, JAKMIP2, JMJD1C, KALRN, KANSL1, KAT6A, KAT7, KBTBD11, KCNA6, KCNB2, KCNH2, KCNK1, KCNK10, KCNQ5, KCTD2, KDM1B, KDM2A, KDM2B, KDM5A, KDM5C, KDM6A, KDR, KEAP1, KEL, KHDRBS2, KIF13A, KIF1A, KIF1B, KIF21A, KIF27, KIF2B, KIT, KLF5, KLHL6, KMO, KMT2A, KMT2B, KMT2C, KMT2D, KNL1, KRAS, KRTAP5-11, KTN1, LAMA2, LAMA4, LAPTM4B, LARP1, LARP4B, LATS1, LATS2, LBP, LETM1, LFNG, LIFR, LIMCH1, LIMD2, LIN7A, LLGL1, LLGL2, LMO2, LMX1A, LONRF3, LOXHD1, LPP, LRP1B, LRRC32, LRRC37A3, LRRC7, LRRIQ1, LRRK1, LRRK2, LRRN3, LRTM1, LRTM3, LTBP2, LTK, LUC7L2, LY6K, LYN, LYPLA1, MACC1, MACF1, MACROD2, MAFA, MAGEA1, MAGEA6, MAGEC1, MAGEC2, MAGED1, MAGI2, MALSU1, MAP2K1, MAP2K3, MAP2K4, MAP3K1, MAP3K13, MAP3K21, MAP3K4, MAP3K5, MAP3K9, MAPK1, MAPK4, MARK2, MARK3, MAX, MB21D2, MBD1, MBNL2, MCHR2, MCL1, MDFIC, MDM2, MDM4, MECOM, MED12, MED13, MEF2D, MEN1, MET, METTL14, METTL3, MGA, MGAM, MGAT5B, MIOS, MITF, MKI67, MKRN1, MLH1, MORC4, MROH1, MRPL21, MRPL36, MRPS14, MRPS21, MRPS33, MSI2, MSN, MSR1, MTCP1, MTERF3, MTG2, MTMR8, MTOR, MUC16, MUC4, MUC6, MXRA5, MYB, MYBL1, MYBL2, MYC, MYCL, MYCN, MYH2, MYH4, MYH7, MYL12A, MYO18B, MYO5B, MYO9A, MYOCD, MYOM2, MYT1L, NALCN, NAT10, NAV3, NCAM2, NCAPD2, NCAPD3, NCAPG2, NCBP1, NCOA2, NCOA3, NCOR1, NCOR2, NCSTN, NDST4, NDUFB2, NDUFB9, NEB, NEK2, NES, NF1, NF2, NFATC2, NFE2L2, NFE2L3, NFKBIA, NGEF, NID1, NIPBL, NLRC5, NLRP5, NMUR2, NOS1, NOTCH1, NOTCH2, NOTCH3, NPAS3, NR1H4, NRAS, NRIP1, NRK, NRXN3, NSD1, NSD3, NSMCE2, NTN4, NTRK2, NTRK3, NUDT11, NUDT14, NUMA1, NUP133, NUP210L, OBSCN, OCRL, OFD1, OLFM1, OLFM3, OPRK1, OR10H2, OR2A2, OR2A42, OR2W3, OSBP2, OSMR, OSR2, OTOGL, OTUD7A, PAAF1, PABPC1, PABPC1L, PACS2, PAG1, PAIP1, PAK5, PALB2, PAN3, PAPOLB, PARD3, PASK, PATJ, PAX2, PBRM1, PBX1, PCBP1, PCDH10, PCDH15, PCDH17, PCDH9, PCDHA11, PCDHA13, PCDHAC2, PCDHB1, PCDHB8, PCDHGA8, PCED1B, PCMTD1, PCSK5, PCSK6, PDCD1LG2, PDCD6, PDE4DIP, PDGFRA, PDIA4, PDLIM5, PDS5B, PDSS2, PDYN, PDZD2, PEG3, PELI3, PES1, PEX16, PEX2, PFKP, PHF21A, PHKA2, PHLPP1, PI4KA, PIGC, PIK3C2B, PIK3C2G, PIK3C3, PIK3CA, PIK3CG, PIK3IP1, PIK3R1, PITPNM2, PIWIL2, PKHD1, PKHD1L1, PLA2G4D, PLA2R1, PLAG1, PLCB2, PLCB4, PLCG2, PLEC, PLXNA3, PLXNB2, PNPLA7, POLE, PORCN, POT1, PPARG, PPM1D, PPM1F, PPM1L, PPP1R9A, PPP2R1A, PPP6C, PRB2, PRB4, PRDM2, PRDM9, PREX2, PRG4, PRKAB2, PRKAR1A, PRKCI, PRKG1, PRKX, PRLR, PROZ, PRP4K, PRPF3, PRRG1, PRRX1, PRSS38, PRUNE2, PSIP1, PSMD8, PSMF1, PSMG4, PTCH1, PTDSS1, PTEN, PTK2, PTK2B, PTMA, PTPDC1, PTPN11, PTPN13, PTPRD, PTPRK, PTPRO, PTPRT, PVRIG, PXDN, PXDNL, PZP, RAB40A, RAC1, RAD51B, RADIL, RANBP6, RANBP9, RAPGEF5, RARA, RARRES2, RASA1, RASGRF2, RASSF6, RASSF8, RB1, RB1CC1, RBFOX1, RBM10, RBM12, RBM15, RBM39, RBM7, RBM8A, RBMX2, RBMXL3, RCL1, REL, RET, REV3L, RFC4, RFX6, RGS12, RHBG, RHEB, RHOA, RHOB, RICTOR, RIMBP2, RIMS2, RINL, RIPK1, RIPOR1, RIT1, RIT2, RMDN1, RNF168, RNF185, RNF213, RNF216, RNF40, RNF43, RNFT1, RO60, RPGR, RPGRIP1L, RPL22, RPL28, RPRD1B, RPS27, RPS6KA3, RPTOR, RRAS2, RREB1, RRS1, RS1, RSBN1, RTF2, RTTN, RUFY1, RUNX1, RUSC2, RXFP3, RXRA, S100A1, S100A7A, SACK1B, SACS, SALL1, SALL4, SAMD9L, SAMHD1, SCIN, SCN10A, SCN11A, SCN3A, SCN5A, SCN9A, SDCCAG8, SDK1, SEC14L1, SEC16A, SEC61G, SEMA3C, SEMA5A, SEMA6D, SEPTIN9, SETD1B, SETD2, SETDB1, SF3B1, SHE, SHH, SHKBP1, SI, SIN3A, SKP2, SLAMF1, SLC10A3, SLC12A5, SLC12A6, SLC13A1, SLC15A1, SLC15A2, SLC1A3, SLC22A2, SLC29A2, SLC4A2, SLC6A11, SLC6A2, SLC6A3, SLC7A13, SLC7A6, SLC7A6OS, SLC9C2, SLCO1B1, SLIT2, SLIT3, SLITRK3, SLURP1, SMAD2, SMAD3, SMAD4, SMARCA4, SMARCB1, SMC1A, SMG5, SMG8, SMTN, SMURF2, SNED1, SNRNP48, SNTB1, SNTB2, SNX16, SNX8, SOAT1, SORCS1, SOS1, SOX17, SOX2, SOX5, SOX9, SP8, SPAG17, SPAM1, SPART, SPEN, SPHKAP, SPMIP3, SPMIP4, SPOP, SPRED1, SPTA1, SPTAN1, SPTB, SPTBN2, SPTBN5, SRC, SRPX, SRRT, SRSF1, SRSF2, SSBP1, SSH1, SSH3, SSX1, SSX2, STAB1, STAG2, STARD10, STAT4, STK11, STK26, STK31, STRADA, STYK1, SULF1, SYK, SYNCRIP, SYNE1, SYNE2, TAB3, TACC1, TAF1, TAF4, TAS2R43, TAS2R46, TBC1D32, TBC1D7, TBL1XR1, TBX18, TBX3, TCAF1, TCERG1, TCF12, TCF4, TCF7L1, TCF7L2, TCHH, TDRD10, TENM2, TENT4B, TEP1, TERT, TEX14, TEX22, TFAP2A, TFDP1, TFE3, TFEB, TG, TGDS, TGFBR1, TGFBR2, TGIF1, TGS1, THBS1, THBS2, THOC5, THSD7A, THSD7B, TJP1, TLCD3B, TLE1, TLE4, TLR4, TLR7, TMEM132B, TMEM132C, TMEM132D, TMEM165, TMEM243, TMEM63A, TMSB4X, TMX3, TNC, TNFSF10, TNN, TNR, TNRC18, TP53, TP53BP1, TP53INP1, TP63, TP73, TPO, TPR, TPRG1, TPTE, TPX2, TRAF5, TRAF6, TRERF1, TRHDE, TRIM37, TRIM58, TRPA1, TRPC7, TRPM1, TRPM3, TRPS1, TRPV6, TRRAP, TSC1, TSC2, TSHZ3, TSPYL2, TTBK2, TTC14, TTK, TTLL5, TUBGCP6, TWIST1, TXNIP, U2AF1, U2AF2, UAP1, UBA6, UBAC2, UBE2A, UBR1, UBR5, UBXN7, UNC13C, UNC5C, UNC5D, UNCX, URB2, USH2A, USP13, USP28, USP29, USP5, USP7, USP9X, UTP20, VAMP4, VCAN, VCPIP1, VEZF1, VHL, VIPAS39, VIRMA, VMA12, VMA21, VPS13B, VPS45, VPS53, VXN, WAS, WDFY3, WDR45, WDR64, WDR7, WDR86, WDR93, WDTC1, WHR1, WNK1, WNK2, WNT5B, WWP1, XIRP2, XPNPEP2, YBX3, YEATS4, ZBTB16, ZBTB35, ZBTB7B, ZC3H13, ZC3H18, ZC3HC1, ZC4H2, ZCCHC2, ZCCHC24, ZCCHC8, ZDBF2, ZDHHC4, ZFHX3, ZFHX4, ZFP36L1, ZFP36L2, ZFR2, ZFX, ZHX2, ZIM2, ZNF217, ZNF292, ZNF384, ZNF471, ZNF479, ZNF521, ZNF536, ZNF572, ZNF658, ZNF687, ZNF804B, ZNF831, ZNRF3, ZSCAN4, ZSWIM3, ZZEF1

Column: 13073_2023_1197_MOESM2_ESM.xlsx-Supplementary_Table_3-Supplementary_table_3_Gene_signatures_used_to_compute_TIME_features
Genes (185): ADAM8, ADCY7, ALOX5AP, AOAH, APBA2, APOL3, ARHGAP15, ARHGDIB, ARHGEF6, BCL2A1, BIN2, CASP1, CCDC69, CCL2, CCL5, CCR7, CD2, CD247, CD27, CD274, CD276, CD300A, CD302, CD37, CD3D, CD48, CD52, CD53, CD69, CD74, CD8A, CD8B, CLEC2B, CLEC4A, CMKLR1, CORO1A, CSF3, CST7, CSTA, CTLA4, CTSS, CTSW, CXCL1, CXCL10, CXCL2, CXCL8, CXCL9, CXCR6, CYBB, DOCK2, DUSP2, EMP3, EVI2B, FCER1G, FGL2, FGR, FLI1, FOXP3, FYB1, GBP1, GBP2, GIMAP4, GIMAP6, GLRX, GMFG, GMIP, GNLY, GPR65, GZMA, GZMB, GZMH, GZMK, HCK, HCLS1, HLA-B, HLA-DMA, HLA-DPA1, HLA-DPB1, HLA-DQA1, HLA-DRA, HLA-DRB1, HLA-E, HLA-F, HLA-G, IDO1, IFI30, IFNG, IKZF1, IL10RA, IL12B, IL18RAP, IL1A, IL1B, IL2RB, IL2RG, IL32, IL4R, IL6, IL7R, IRF1, IRF8, ITGA4, ITGAL, ITGB2, ITK, KLRB1, KLRD1, KLRF1, KLRK1, LAG3, LAIR1, LAPTM5, LCK, LCP2, LGALS9, LILRB1, LILRB2, LPXN, LSP1, LST1, LTB, LY96, LYZ, MAFB, MFSD1, MICAL1, MNDA, MSN, MYO1F, NCF2, NCF4, NCKAP1L, NFKBIA, NKG7, P2RY14, PDCD1, PDCD1LG2, PLEK, PRF1, PSMB10, PSTPIP1, PTGER2, PTGER4, PTGS2, PTPRC, PTPRCAP, PTPRE, PVRIG, RAB27A, RABGAP1L, RAC2, RASSF2, RGS1, RHOG, RHOH, RNASE6, RORA, RUNX3, S100A8, S100A9, SAMHD1, SELL, SELPLG, SH2B3, SIGIRR, SLA, SRGN, STAT1, TAP1, TBX21, TCIRG1, TGFB1, TIGIT, TNFAIP3, TNFRSF1B, TPP1, TPST2, TRAF3IP3, TYROBP, VAV1, VEGFA, VNN2, WIPF1, ZAP70, ZBTB16

Column: 13073_2023_1197_MOESM2_ESM.xlsx-Supplementary_Table_4-Supplementary_table_4_Predicted_TIME_drivers_using_Lasso_regularised_ordinal_regression
Genes (477): ABCC9, ABCD1, ACTB, ACVR2A, ADAMTS12, ADAMTS17, ADAMTS19, ADGRB3, ADGRL2, ADGRL3, AHCTF1, AJUBA, AKAP13, AKAP8, AKAP9, AKT1, AMER1, ANKRD16, ANKRD26, ANO4, APC, APOB, ARAF, ARHGAP35, ARHGAP4, ARHGEF18, ARID1A, ARID1B, ARID2, ARID5B, ASB9, ASH1L, ASXL2, ATAD2, ATM, ATP10A, ATP13A4, ATP4A, ATP6AP1, ATP8B2, ATRX, ATXN3L, AURKA, AXIN1, AXIN2, AZIN1, BAG4, BAP1, BCL9, BCL9L, BCOR, BCORL1, BRAF, BRCA1, BRCC3, BRD4, C2CD3, CACNA1C, CALCR, CALD1, CALR, CAMTA1, CAP2, CARD11, CARD6, CASP8, CCDC107, CCDC120, CCDC77, CCND1, CCND2, CCND3, CCNE1, CCNQ, CD83, CDC37L1, CDH1, CDH11, CDH2, CDK14, CDK6, CDKN1A, CDKN2A, CDKN2B, CDYL, CEP170, CFHR2, CHD1, CHD4, CHD5, CHD9, CHMP2B, CIC, CLCN4, CLEC19A, CLIP1, CNOT1, CNOT3, COL11A1, COL12A1, COL1A2, COL22A1, COL4A1, COL5A1, COL6A3, COL7A1, CREB3L4, CREBBP, CSMD3, CSNK2A1, CTCF, CTNNB1, CTSS, CUL1, CUL3, CYP7B1, DCAF4L2, DDX5, DENND4B, DGCR8, DMD, DMXL2, DNAH9, DNMT3B, DOCK8, DPP6, DSC1, DUSP9, EEF1D, EGFR, EIF1AX, ELF3, ELF5, ELOC, EP300, EPB41L3, EPHA2, EPHA4, EPHA5, EPRS1, ERBB2, ERBB3, ERBB4, ERCC2, ERCC6, ETV6, EXOC2, EYA4, EZH2, F8, FAAH2, FAM50A, FAT1, FAT2, FAT3, FAT4, FBH1, FBN2, FBXO32, FBXW7, FCRL1, FGF19, FGFR1, FGFR3, FHIT, FLII, FMR1, FOXA1, FOXK1, FOXR2, FRMPD4, FUBP1, FXR1, GAB3, GABRA6, GATA3, GATAD1, GFRAL, GIGYF2, GNA11, GNAQ, GNAS, GPATCH4, GPR174, GPR50, GRHL2, GRM8, GSDMC, H3-5, HAX1, HCN1, HERC2, HIVEP1, HLA-A, HLA-B, HNF1A, HNRNPL, HORMAD1, HRAS, HSF1, HYCC2, IDH1, IDH2, IKBKB, IL22, IL7R, ING1, INHBA, INO80, INTS4, IRAG2, IRF2BP2, JAK2, KAT6A, KCNA6, KCNQ5, KDM1B, KDM2A, KDM5A, KDM5C, KDM6A, KDR, KEAP1, KIF1B, KIT, KLF5, KMT2A, KMT2B, KMT2C, KMT2D, KRAS, KRTAP5-11, LARP4B, LATS2, LBP, LIFR, LLGL1, LLGL2, LMO2, LRP1B, LRRC7, LRRK1, LRTM1, LRTM3, LUC7L2, LYN, MAGEA1, MAGEA6, MAGEC1, MAGEC2, MAGED1, MAP2K1, MAP2K4, MAP3K1, MAP3K13, MAP3K21, MAP3K4, MAPK1, MCL1, MDM2, MECOM, MED12, MET, METTL3, MGAT5B, MIOS, MORC4, MRPS21, MTCP1, MTMR8, MTOR, MUC16, MYC, MYH4, MYH7, MYL12A, MYT1L, NAT10, NCAM2, NCAPG2, NCOA2, NCOA3, NCOR1, NCOR2, NEK2, NES, NF1, NF2, NFE2L2, NFE2L3, NIPBL, NOS1, NOTCH1, NOTCH3, NR1H4, NRAS, NRK, NSD1, NUDT11, NUP133, OFD1, OR10H2, OSMR, OSR2, PAAF1, PAN3, PBRM1, PCBP1, PCDHB8, PDCD1LG2, PDCD6, PDGFRA, PDYN, PDZD2, PEG3, PFKP, PHF21A, PHKA2, PI4KA, PIK3C2B, PIK3CA, PIK3R1, PKHD1L1, PLAG1, PLXNA3, PLXNB2, POLE, PPARG, PPM1L, PPP2R1A, PPP6C, PREX2, PRKAR1A, PRKCI, PRKX, PRP4K, PRPF3, PRRG1, PRRX1, PSMD8, PSMG4, PTEN, PTK2, PTMA, PTPRD, PTPRT, PVRIG, PXDN, PXDNL, RADIL, RANBP9, RASA1, RB1, RBM10, RBM12, RBM15, RBM8A, RCL1, REL, RHBG, RHOA, RHOB, RICTOR, RINL, RIT1, RNF213, RNF216, RNF43, RO60, RPGR, RPL22, RPRD1B, RPS6KA3, RS1, RUSC2, RXFP3, S100A7A, SACS, SAMD9L, SCN10A, SCN11A, SCN5A, SEC61G, SEMA5A, SETD1B, SETD2, SETDB1, SF3B1, SIN3A, SKP2, SLC10A3, SLC1A3, SLC4A2, SLC6A11, SLC6A3, SLITRK3, SMAD2, SMAD3, SMAD4, SMARCA4, SMARCB1, SMURF2, SNRNP48, SNX8, SOX2, SOX9, SPAG17, SPART, SPEN, SPOP, SRC, SSH3, SSX1, SSX2, STAB1, STAG2, STK11, STK31, SYNE1, TAB3, TAF4, TBL1XR1, TBX3, TCF12, TCF4, TCHH, TDRD10, TENM2, TERT, TEX14, TFAP2A, TGFBR2, TGS1, THBS2, THSD7A, TMEM132B, TP53, TP63, TPO, TPTE, TRPM1, TRPS1, TSC2, TTC14, TXNIP, UBR5, USH2A, USP13, USP28, VCAN, VHL, VMA12, VMA21, WAS, WDR45, WDR93, WNK1, WNK2, WNT5B, WWP1, YEATS4, ZBTB35, ZBTB7B, ZC4H2, ZCCHC24, ZFHX3, ZFHX4, ZFP36L2, ZNF217, ZNF471, ZNF479, ZNF521, ZNF536, ZNF572, ZNRF3, ZSWIM3, ZZEF1

Column: 13073_2023_1197_MOESM2_ESM.xlsx-Supplementary_Table_5-Supplementary_table_5_True_positive_TIME_drivers_collected_from_the_literature
Genes (185): ABTB3, ACTB, ADAMTS19, ADGRD1, AFDN, AHSA1, AKT1, APC, ARHGAP5, ARID1A, ARID1B, ASXL1, ATAD2, ATG14, ATG3, ATG7, ATR, B2M, BAX, BAZ2B, BCOR, BIRC6, BMPR2, BRAF, BRD7, BRPF1, CALR, CD274, CDKN1A, CHD9, CLSTN2, COL11A1, COL4A2, COPB2, CREBBP, CSMD3, CSNK1A1, CTCF, CTNNB1, CUL3, CYLD, DCAF1, DDX6, DICER1, DNMT1, DOT1L, DUSP16, EDEM1, EGFR, EPHA2, ETNK1, FAS, FGFR1, FGFR2, FGFR3, FGFR4, FIGNL1, FXR1, FZD1, GGCT, GNA13, GNAI2, GPR174, GRB2, GRID1, GUSB, HCFC2, HDAC1, HDAC2, HERC1, HIF1A, HMCN1, HMGA1, HRAS, HUWE1, IDH2, IKBKB, IL22, INO80, INPP4A, INPPL1, INTS12, IRF1, IWS1, JAK1, JAK2, KAT6A, KCNT2, KDM5C, KDM6A, KEAP1, KMT2A, KRAS, MAP2K4, MAP4K3, MAPK1, MAPK7, MBD1, MBD6, MDM2, MED16, MED23, MEN1, MLLT10, MSH2, MTOR, MYC, NAMPT, NCBP1, NCOR1, NDUFV2, NOTCH1, NOTCH2, NOTCH3, NOTCH4, NRAS, NRXN2, NSD1, NSD2, NUDT10, NUDT11, PBRM1, PCBP2, PCED1B, PDSS2, PFAS, PHF6, PIGT, PIK3R1, PRKCI, PTCH1, PTEN, PTK2B, PTPN2, PTPRK, RB1, RB1CC1, RBM15, RET, RIMS2, RNF103, RNF111, RNF168, RNF43, RPE, SCAF4, SDHA, SDHC, SDHD, SETDB1, SIK3, SMAD4, SMARCA1, SMARCA4, SMG7, SMURF2, SOCS1, SRRT, STAT3, STK11, SUZ12, TAP1, TBK1, TENT4B, TGFBR2, TMEM127, TMEM208, TNFAIP3, TNFRSF14, TNFRSF1B, TP53, TP53BP1, TRAF2, TRIP12, TYRP1, UBR5, UGT2A2, USP28, USP7, VHL, WDR7, WWP1, ZBTB5, ZBTB7A, ZNRF3

Column: 13073_2023_1197_MOESM2_ESM.xlsx-Supplementary_Table_11-Unnamed_2
Genes (139): ACTL6A, AFF3, ASCC2, ATAD2, BATF2, BRD4, CALR, CARM1, CCAR2, CDCA7, CEBPB, CKS1B, CLOCK, CXXC1, DACH1, DDX1, DLX1, DMD, DMRT3, DRAP1, E2F2, E2F4, ELAVL2, ELF5, ESRRG, FHL3, FOSL1, FOXA1, FOXA2, FOXC2, FOXK2, FOXM1, FOXO4, FOXP1, FOXP2, HLF, HMGA1, HNF4G, HOXA1, HOXC11, ING1, IRF5, IRF7, JADE1, KAT2B, KAT5, KLF12, KRABD3, L3MBTL2, LHX1, LHX2, MAX, MEAF6, MEIS1, MEOX2, MITF, MKX, MLLT1, MLX, MRGBP, MSC, MTA1, MTERF3, MYBL2, MYC, MYRF, NAB2, NCOA1, NCOA2, NFE2L1, NFKB2, NMI, NONO, NOTCH1, NR1D2, NR1H2, NR3C2, NR4A2, NR5A2, NSD2, PAX1, PAX9, PBX1, PGR, PHF1, PHF19, PML, POFUT1, PPARG, PPARGC1A, PPRC1, PRMT5, PROX1, RARB, RELB, RFX2, RFX3, RORA, RORB, RORC, RUVBL1, SAP30, SETD2, SMAD6, SMAD9, SMARCA2, SNAI2, SND1, SOX2, SREBF1, SSBP2, ST18, SUPT5H, TAF9, TCF3, TCFL5, TEAD2, TEF, TFAP2B, TFDP1, TLX3, TP53, TP53INP1, TP73, TRIP13, UBE2L3, VDR, YBX1, YEATS4, ZBTB16, ZNF114, ZNF214, ZNF316, ZNF426, ZNF439, ZNF471, ZNF57, ZNF573, ZNF792

Column: 13073_2023_1197_MOESM2_ESM.xlsx-Supplementary_Table_11-Unnamed_7
Genes (33): AJUBA, BAG4, CARD6, CASP8, CDK14, CDK6, CDKN2A, COL1A2, CSMD3, CUL3, DNMT3B, EGFR, EPHA2, FBXW7, H3-5, HRAS, JAK2, LRP1B, MTCP1, MYL12A, NFE2L2, NOTCH1, NRK, NSD1, PDCD1LG2, PDCD6, PTEN, SLITRK3, SOX2, TERT, TP53, TTC14, ZNF572

Column: 13073_2023_1197_MOESM2_ESM.xlsx-Supplementary_Table_12-Unnamed_1
Genes (275): ACTL6A, ADH5, AFF1, AFF3, AFF4, AKT1, AKT2, AMPD2, ARID1A, ATOSB, BAG4, BCL7A, BCL7B, BCL7C, BICRA, BRD4, CADPS, CALR, CARD6, CARD8, CARM1, CASP8, CCDC85B, CCND3, CCNF, CCNT2, CDK14, CDK3, CDK6, CDKL3, CDKN1C, CDKN2A, CDX2, CEBPB, CEP70, CKS1B, COL1A2, CREB1, CSF2, CSMD3, CUL3, DACH1, DBP, DDB2, DDX1, DEDD, DLL1, DLL3, DLX1, DMD, DMTF1, DNMT3B, DPF1, DPF3, E2F2, E2F3, E2F4, EAF2, EGFR, EIF4EBP1, ELAVL1, ELAVL2, ELF2, ELF4, ELF5, ELL, EPHA2, ESRRA, ESRRG, ETS2, ETV1, EWSR1, FAM124A, FBXW7, FHL3, FLI1, FOSL1, FOXA1, FOXA2, FOXC2, FOXK2, FOXM1, FOXN1, FOXO4, FOXP1, FOXP2, GATA4, GSTM4, H2BC9, HIC1, HLF, HMGA1, HNF1B, HNF4G, HOXA1, HOXA5, HOXC11, HRAS, IL12RB2, IL1A, IL23R, ING1, ING4, IRF5, IRF7, ISL1, JAG1, JAK2, KAT14, KAT2B, KAT5, KAT6A, KATNAL1, KATNBL1, KCNE3, KDM5A, KDM5B, KIF9, KLF10, KLF12, KLF4, KLF6, KLF9, KMT2D, LFNG, LHX2, LRP1B, LRP4, LTBP4, MAF, MAFF, MAFG, MAFK, MAGEA2, MAX, MBD2, MEAF6, MEFV, MEIS1, MEOX2, MFNG, MLLT1, MLLT10, MLLT3, MLX, MRGBP, MSX1, MTA1, MTERF3, MXD1, MYBL2, MYC, MYL9, MYRF, NAB2, NCOA1, NCOA2, NFE2, NFE2L1, NFE2L2, NFE2L3, NFIA, NFIC, NFIL3, NFKB2, NMI, NOL4, NONO, NOTCH1, NOTCH3, NR0B1, NR0B2, NR1H2, NR1H4, NR1I2, NR2C1, NR2E1, NR2F1, NR2F6, NR3C2, NR4A2, NR5A2, NR6A1, NRIP1, NSD1, NSD3, PAX9, PBX1, PDCD1LG2, PDCD6, PGR, PHF1, PHF20L1, PHF8, PIWIL1, PLAGL1, PML, POFUT1, POU2F2, PPARG, PPARGC1A, PRMT5, PRMT6, PROX1, PRPH, PTEN, QDPR, RARB, RELB, RFX2, RFX3, RORA, RORB, RORC, RUVBL1, RXRG, SAP30, SENP1, SEPTIN8, SHCBP1, SMAD2, SMAD6, SMAD9, SMARCA2, SMARCD3, SMYD3, SNAI2, SNIP1, SOX2, SOX3, SRCAP, SREBF1, SS18, STAT4, SUPT5H, TAF9, TBX2, TCF3, TDG, TEAD2, TERT, TFAP2B, TFDP1, TLX3, TNFSF10, TP53, TP73, TRERF1, TRIP13, TWIST1, VDR, YBX1, YEATS4, ZBTB16, ZBTB17, ZEB1, ZEB2, ZFY, ZIM2, ZNF165, ZNF169, ZNF17, ZNF202, ZNF217, ZNF250, ZNF329, ZNF35, ZNF426, ZNF57, ZNF572, ZNF677, ZNF792, ZNF8, ZNF835, ZNF837

Column: 13073_2023_1197_MOESM2_ESM.xlsx-Supplementary_Table_12-Unnamed_3
Genes (367): ACTL6A, ACTR6, AFF1, AFF3, AFF4, AGBL2, AJUBA, AKT1, ALX4, ANKRD2, ARID1A, ARID1B, ARID2, ARL11, ASCC2, ATAD2, ATOSB, BAG4, BATF2, BCL11A, BCL6B, BCL7A, BCL7B, BCL7C, BICRA, BRD4, BRD9, BRMS1L, CABLES1, CADPS, CARD6, CARD8, CARM1, CASP8, CBLL2, CCAR2, CCDC125, CCDC183, CCDC198, CCDC85B, CCND3, CCNT2, CDCA7, CDK14, CDK3, CDK6, CDKL3, CDKN1C, CDKN2A, CEBPB, CENPX, CEP70, CFAP53, CHD9, CKS1B, CLOCK, COL1A2, CREB1, CREBZF, CSF2, CSMD3, CSPG5, CUL3, CXXC1, DACH1, DBP, DDB2, DEAF1, DEDD, DEUP1, DLL1, DLL3, DMRT3, DMTF1, DNMT3L, DPF1, DPF3, DRAP1, E2F2, E2F3, EAF2, EDF1, EGFR, EIF4EBP1, ELAVL1, ELF2, ELF4, ELL, ELL3, EPHA2, ESRRA, ESRRG, ETV1, EWSR1, FAM124A, FBXL15, FBXW7, FHL3, FLI1, FOSL1, FOXA1, FOXA2, FOXC2, FOXM1, FOXN1, FOXO4, FOXP1, FOXP2, FOXP4, FRAT2, GLIS1, GLS2, GNB5, H2BC9, H3-5, H3C3, HIC1, HIPK1, HLF, HMGA1, HNF1B, HNF4G, HOXA1, HOXA5, HOXC11, HR, HRAS, IL12RB2, IL1A, IL23R, IL4, ING4, IP6K2, IRF5, IRF7, ISL1, JADE1, JAG1, JAK2, JDP2, JMJD1C, KAT14, KAT2B, KAT5, KAT6A, KATNAL1, KATNBL1, KCNE3, KDM5A, KDM5B, KIF9, KLF10, KLF12, KLF4, KMT2D, KMT5A, KRABD3, L3MBTL2, LFNG, LHX1, LHX2, LIN54, LRP1B, LTBP4, MAFF, MAFG, MAFK, MAPK1IP1L, MBD2, MEAF6, MEIS1, MEOX2, MFNG, MIS12, MITF, MKX, MLLT1, MLLT10, MLLT3, MLX, MOBP, MRGBP, MSC, MSL1, MTA1, MTCP1, MTERF3, MTHFSD, MXD1, MYBL2, MYC, MYL12A, MYL9, MYT1, NCOA1, NCOA2, NFE2, NFE2L1, NFE2L2, NFE2L3, NFIA, NFIC, NFKB2, NMI, NOL4, NONO, NOTCH1, NOTCH3, NPIPB13, NR0B1, NR0B2, NR1D2, NR1H2, NR1H4, NR1I2, NR2C1, NR2E3, NR2F1, NR3C2, NR4A2, NR5A2, NRIP1, NRK, NSD1, NSD2, NSD3, OLIG2, OTUD1, PAGR1, PAX1, PAX9, PBX1, PDCD1LG2, PDCD6, PGR, PHF1, PHF19, PHF20L1, PHF8, PIWIL1, PLAC8, PLAGL1, PLSCR3, PML, PNRC1, PNRC2, POFUT1, PPARG, PPARGC1A, PPARGC1B, PPRC1, PRDM2, PRMT5, PRMT6, PROX1, PRR19, PTEN, QDPR, RARB, RELB, RFX3, RNF34, RORA, RORC, RUVBL1, RXRG, SALL3, SAP25, SAP30, SAP30BP, SENP1, SEPTIN8, SETD2, SHCBP1, SIK2, SLITRK3, SMAD2, SMAD9, SMARCA2, SMARCD3, SMYD3, SNAI2, SND1, SNIP1, SOX2, SOX3, SOX6, SOX8, SP2, SPATA46, SRCAP, SREBF1, SS18, SSBP2, ST18, STAC3, STAT4, SUPT5H, TAF9, TBX2, TCF3, TCFL5, TDG, TEAD2, TEF, TERT, TFDP1, TGIF2, TGIF2LX, THAP8, TNFSF10, TNNI2, TP53, TP53INP1, TP73, TRERF1, TRIP13, TRMT11, TTC14, TUB, TWIST1, TWIST2, UBE2L3, USP17L2, VDR, YBX1, YEATS4, ZBED4, ZBTB16, ZBTB17, ZBTB39, ZBTB8A, ZEB1, ZEB2, ZIM2, ZMIZ2, ZMYND11, ZNF114, ZNF165, ZNF169, ZNF17, ZNF214, ZNF217, ZNF250, ZNF292, ZNF316, ZNF329, ZNF331, ZNF335, ZNF35, ZNF383, ZNF426, ZNF439, ZNF471, ZNF496, ZNF536, ZNF557, ZNF57, ZNF572, ZNF573, ZNF653, ZNF74, ZNF774, ZNF792, ZNF8, ZNF837, ZXDC
